Paper: PMC9414743 (part 3 of 6)
Source: Rummagene, which extracts columns of genes from supplementary tables. Genes are given as human symbols even where the study used another organism, and not in the table's order.

Column: NIHMS1797327-supplement-2.xlsx-DEGs_Combined-Cluster
Caption: which retained an intact clustering ability when compared with the whole transcriptome (Figure 1A; **Table S1**)
Genes (2391): A2ML1, AACS, AASS, ABAT, ABCA12, ABCA3, ABCC1, ABCC4, ABCC8, ABHD1, ABHD2, ABLIM2, ABR, ABTB3, ACAA2, ACACA, ACADL, ACADSB, ACER3, ACOT9, ACP3, ACSL1, ACSL3, ACSL4, ACSM1, ACSM3, ACSS2, ACTL6B, ACY1, ACYP1, ADAM19, ADAM2, ADAM22, ADAM23, ADAM28, ADAM32, ADAM9, ADAMTS14, ADAMTS18, ADAMTS3, ADAP2, ADARB1, ADCY1, ADCY2, ADCY5, ADCY6, ADCYAP1, ADD2, ADGRD1, ADGRG1, ADGRL3, ADH1C, ADRA2A, ADRB1, ADRB2, AFDN, AFF3, AFMID, AGPAT4, AGPS, AGR2, AGRN, AGT, AGTPBP1, AGTR1, AGTRAP, AHI1, AHNAK, AHR, AIFM3, AJAP1, AK1, AK5, AKAP12, AKAP7, AKIRIN2, AKR1C1, AKR1C3, AKR1E2, ALB, ALDH18A1, ALDH1A1, ALDH1A3, ALDH1L2, ALDH4A1, ALDH6A1, ALDOC, ALKAL1, ALMS1, ALOX15B, ALOX5, AMACR, AMD1, AMH, AMIGO2, AMOTL1, AMPH, AMTN, ANG, ANGPT2, ANGPTL2, ANGPTL4, ANK1, ANK2, ANK3, ANKDD1A, ANKFN1, ANKH, ANKRD10, ANKRD22, ANKRD29, ANKRD30B, ANKRD37, ANKRD6, ANKS1B, ANO1, ANO3, ANO5, ANO6, ANO7, ANO8, ANO9, ANOS1, ANP32E, ANTXR1, ANTXR2, ANXA1, ANXA2, ANXA3, AP1S2, AP3B2, APBB1, APBB2, APCDD1, APLN, APLP1, APOBEC3C, APOBEC3F, APOBEC3G, APOL1, APOL3, APOL6, APP, APRT, AQP3, AR, ARHGAP18, ARHGAP23, ARHGAP24, ARHGAP25, ARHGAP28, ARHGAP33, ARHGAP42, ARHGAP6, ARHGDIB, ARHGEF19, ARHGEF2, ARHGEF26, ARHGEF37, ARHGEF40, ARHGEF5, ARHGEF7, ARID5B, ARL15, ARL4C, ARL6IP6, ARMCX1, ARMCX2, ARRDC4, ARSD, ARSJ, ASAP3, ASB9, ASCL1, ASCL2, ASF1B, ASPHD1, ASPM, ASRGL1, ASS1, ASTN1, ASXL3, ATAD1, ATF3, ATF7IP2, ATL1, ATP10A, ATP11B, ATP1B1, ATP2A3, ATP2B4, ATP2C2, ATP6V0E2, ATP6V1E2, ATP8A2, ATXN1, AZGP1, B3GAT1, B3GLCT, B3GNT3, B3GNT5, B3GNT6, B3GNT7, B4GALT5, BAALC, BACE1, BACE2, BAIAP2, BAMBI, BANK1, BAZ2B, BCAS1, BCAT1, BCHE, BCL11A, BCL2, BCL2L14, BDH1, BDKRB1, BEND4, BEND5, BEND7, BEST3, BEX1, BEX2, BEX4, BHMT2, BICD1, BICDL2, BLVRA, BLVRB, BMAL1, BMAL2, BMP4, BMP6, BMP7, BMP8A, BMP8B, BMPR1B, BMX, BSN, BSPRY, BST2, BTBD3, BTC, BTG3, BTLA, BTN3A2, BUB1, C12orf56, C12orf75, C14orf132, C16orf89, C19orf33, C1QL1, C1orf115, C1orf116, C1orf21, C2CD4B, C2CD4C, C2orf15, C2orf72, C5, C6orf132, C8orf34, CA10, CA11, CA12, CA5B, CA8, CAB39L, CABCOCO1, CABP7, CACHD1, CACNA1C, CACNA2D1, CACNA2D2, CACNA2D3, CADM1, CADPS, CADPS2, CALB2, CALCA, CALD1, CALHM5, CALM2, CAMK1D, CAMK2B, CAMKK2, CAMTA1, CAND2, CAPN14, CASP10, CASP4, CASP8AP2, CATSPERB, CBFA2T2, CBLC, CBLN2, CBX5, CCDC102A, CCDC150, CCDC74B, CCDC82, CCDC83, CCDC88A, CCL2, CCL20, CCL28, CCN1, CCN6, CCNB3, CCND1, CCND2, CCNE2, CCNJ, CCNJL, CCT6B, CD109, CD163L1, CD177, CD200, CD40, CD44, CD55, CD58, CD81, CD83, CD8B, CDA, CDC20, CDC25B, CDC42BPA, CDC7, CDCA7, CDCA8, CDH2, CDH24, CDH3, CDHR1, CDK6, CDKAL1, CDKL5, CDKN1A, CDKN1C, CDKN2A, CDKN2B, CDKN2C, CDKN2D, CDYL2, CEACAM1, CEACAM3, CEACAM5, CEACAM6, CEACAM7, CEBPA, CECR2, CEL, CELF3, CELF4, CELSR3, CEMIP, CENPF, CENPI, CENPK, CENPV, CENPW, CEP162, CEP170, CEP192, CEP290, CEP55, CERK, CERKL, CES1, CFAP263, CFAP300, CFAP61, CFAP69, CFAP74, CFD, CFHR4, CGNL1, CGREF1, CHCHD10, CHD7, CHDH, CHFR, CHGA, CHGB, CHI3L1, CHL1, CHML, CHN1, CHN2, CHPT1, CHRM3, CHRNA2, CHRNA3, CHRNA9, CHRNB2, CHST1, CHST11, CHST15, CHST9, CIART, CIB1, CIBAR1, CIMAP1D, CIT, CITED2, CITED4, CKAP2L, CKAP4, CKM, CKMT2, CKS1B, CLDN1, CLDN10, CLDN8, CLEC2B, CLEC7A, CLGN, CLIC4, CLIC6, CLIP4, CLSPN, CLSTN2, CLU, CLVS1, CNGA1, CNGB3, CNKSR3, CNN2, CNN3, CNPY4, CNR1, CNRIP1, CNTD1, CNTN3, CNTN4, CNTNAP2, COBLL1, COL14A1, COL18A1, COL21A1, COL22A1, COL27A1, COL2A1, COL4A2, COL4A5, COL6A1, COL9A3, COLEC12, COMT, COPZ2, COQ10A, CORO1C, CORO2B, COTL1, COX7B2, CPAMD8, CPE, CPLX1, CPLX2, CPLX3, CPM, CPNE2, CPNE4, CPNE5, CPNE8, CPT1C, CPVL, CRABP1, CRACD, CRACR2B, CRAT, CREB3L4, CREG1, CRIP1, CRIP2, CRISP2, CRISP3, CRMP1, CROT, CRTAC1, CRYBA2, CRYL1, CRYM, CSAG1, CSAG2, CSGALNACT1, CSMD3, CSPG4, CSRNP3, CSRP2, CST1, CST2, CSTA, CTH, CTHRC1, CTNNA2, CTNND2, CTSC, CTSH, CTSK, CTSO, CTSS, CTTNBP2, CUX2, CWH43, CXCL1, CXCL10, CXCL11, CXCL16, CXCL17, CXCL8, CXCR4, CXXC4, CYB561, CYB5R2, CYB5R4, CYBA, CYBRD1, CYP1B1, CYP27A1, CYP2U1, CYP39A1, CYP4B1, CYP4F11, CYP4F12, CYP4F8, CYRIA, CYRIB, DAB2, DACH1, DAPP1, DBH, DBNDD2, DCDC2, DCHS1, DCLK1, DCLK2, DCX, DCXR, DDC, DDIT4, DDIT4L, DDX11, DDX43, DDX60, DDX60L, DEK, DENND2D, DEPDC1B, DEPP1, DERA, DHRS2, DHRS3, DHRS7, DHRS9, DHX58, DIAPH2, DIO3, DIPK1A, DIRAS2, DISP2, DKK1, DKK3, DLGAP1, DLGAP5, DLL1, DLL3, DLL4, DLX1, DLX2, DLX5, DLX6, DMD, DNAH5, DNAH8, DNAI4, DNAJC1, DNAJC12, DNAJC15, DNAJC6, DNALI1, DNASE1L3, DNASE2B, DNER, DNM1, DNMT1, DOCK11, DOCK3, DOCK8, DOK6, DONSON, DPP4, DPY19L1, DPY19L2, DPYSL2, DPYSL3, DPYSL5, DRC8, DRD1, DRD2, DSC3, DSCAML1, DSCC1, DSG2, DTL, DTNA, DUSP1, DUSP10, DUSP2, DUSP26, DUSP4, DUSP5, DUSP6, DUSP8, DYNC1I1, DYNLT1, DYNLT2B, DZIP1L, E2F1, E2F7, E2F8, ECHDC1, ECHDC3, EDA, EDN1, EEIG2, EFHD2, EFNA4, EFNA5, EFNB2, EFR3B, EGF, EGFR, EHD3, EHF, EID2B, EIF1AY, EIF2AK4, ELAVL2, ELAVL3, ELAVL4, ELF4, ELL2, ELMO1, ELOVL4, ELP3, EMB, EML1, EMP1, ENAH, ENDOD1, ENO2, ENO3, ENOX1, ENPP2, ENPP3, ENPP4, ENTPD3, ENTPD5, ENY2, EPB41L3, EPB41L4B, EPDR1, EPHA1, EPHA7, EPHB1, EPHB2, EPHX2, EPM2A, EPN3, EPOR, EPS8L1, EPSTI1, ERAP2, ERBB2, ERC2, ERG, ERGIC1, ERICH3, ERICH5, ERO1B, ERP27, ESPL1, ESPN, ETFDH, ETHE1, ETS1, ETS2, ETV5, EVC, EXO1, EYA1, F2R, F2RL1, F2RL3, F3, F5, FABP5, FAH, FAM110B, FAM133A, FAM13A, FAM162A, FAM167A, FAM171B, FAM174B, FAM184A, FAM241A, FAM3D, FAM50B, FAM9B, FANCA, FANCL, FAR1, FAR2, FARP1, FAS, FASN, FBLN1, FBLN2, FBN1, FBRSL1, FBXL16, FBXL7, FBXL8, FBXO25, FBXO27, FBXO5, FBXO6, FCGBP, FCHSD2, FCRL5, FERMT1, FGF12, FGF18, FGF9, FGFR2, FGFRL1, FGL1, FHL1, FHL2, FHOD3, FIG4, FKBP11, FKBP5, FLI1, FLRT1, FMN2, FMNL2, FMNL3, FMO5, FNBP1, FOLH1, FOXA1, FOXA2, FOXD2, FOXD4, FOXJ1, FOXL2, FOXP2, FOXQ1, FRAS1, FRMD3, FRMD5, FRY, FRZB, FSCN1, FSD1L, FSTL1, FSTL5, FXYD3, FXYD5, FYB1, FYB2, FYN, FZD10, GAB2, GABRA3, GABRB3, GAD1, GADD45A, GADD45B, GADD45G, GAL, GALNT11, GALNT12, GALNT14, GALNT6, GALNT7, GAMT, GAS2L3, GAS6, GAS7, GATA2, GBA3, GBP1, GBP3, GBP4, GC, GCAT, GCHFR, GCNT3, GDA, GDAP1, GDF15, GFI1, GGH, GGT1, GGT7, GGTLC2, GHR, GIMAP2, GINS2, GINS4, GJB2, GJB3, GJC1, GK5, GKAP1, GLCCI1, GLDN, GLI3, GLIPR2, GLIS3, GLRB, GLS2, GLT8D2, GLUD1, GLYATL1, GLYATL2, GMPR, GNA14, GNAO1, GNAQ, GNAZ, GNB4, GNG2, GNG4, GNG7, GNMT, GNPNAT1, GPC3, GPC4, GPC5, GPC6, GPM6B, GPNMB, GPR137C, GPR157, GPR158, GPR160, GPR19, GPRC5B, GPRC5D, GPRIN1, GPSM2, GPX2, GPX3, GPX7, GRAMD1B, GRAMD2A, GREB1, GREM1, GREM2, GRHL2, GRIK1, GRIK2, GRIK3, GRIN2C, GRIN3A, GRK5, GRM8, GRTP1, GSDMD, GSDME, GSN, GSR, GSTA1, GSTA3, GSTP1, GSTT1, GSTT2, GTSF1, GUCY1A1, GUCY1B1, GULP1, GYG2, GYS1, H1-10, H2AC12, H2AC14, H2AC15, H2AC8, H2AJ, H2AZ2, H3-3A, H3C1, H3C7, H4C8, HACD4, HADHA, HAUS1, HCN3, HDAC2, HDAC9, HEBP2, HECW2, HEPACAM2, HERC3, HERC6, HERPUD1, HES1, HES6, HEXA, HEY1, HEY2, HFE, HGD, HHEX, HIPK2, HLA-A, HLA-C, HLA-DRA, HLA-DRB5, HLA-E, HMG20B, HMGB2, HMGB3, HMGCS2, HMGN2, HMGN3, HMGN5, HNMT, HNRNPA3, HOMER2, HOXA10, HOXA11, HOXA13, HOXA5, HOXA9, HOXB13, HOXB2, HOXB5, HOXB6, HOXB7, HOXB8, HOXB9, HOXC9, HOXD1, HOXD10, HOXD11, HOXD13, HOXD8, HPGD, HPN, HPSE, HRH3, HRK, HS3ST1, HS3ST4, HS6ST1, HS6ST3, HSBP1L1, HSH2D, HSP90AB1, HSPA12A, HSPB8, HTATIP2, HTATSF1, HTR2B, HTR2C, HTR3A, HVCN1, ICA1L, ICAM1, ICAM2, ICAM3, ID1, ID2, ID3, ID4, IDH1, IER3, IER5, IFI16, IFI27, IFI27L2, IFI35, IFI44, IFI44L, IFI6, IFIT1, IFIT2, IFIT3, IFIT5, IFITM1, IFITM2, IFITM3, IGF1, IGF1R, IGF2BP1, IGF2BP3, IGFBP2, IGFBP4, IGFBP5, IGFBP7, IGFBPL1, IGSF10, IGSF21, IGSF3, IKZF1, IKZF3, IL13RA1, IL13RA2, IL15RA, IL17RB, IL18, IL18R1, IL1R1, IL1R2, IL1RAP, IL1RAPL1, IL20RA, IL20RB, IL23A, IL27RA, IL4R, IL6R, IMMP2L, IMPDH1, INA, INAVA, ING1, INHBB, INHBE, INPP1, INPP5D, INSM1, INSM2, IP6K3, IPCEF1, IQCN, IQGAP2, IRAK1BP1, IRF1, IRS1, IRS2, IRX3, IRX4, ISG15, ISL1, ISLR2, ITGA1, ITGA2, ITGA5, ITGA9, ITGB2, ITGB3BP, ITGB4, ITGB5, ITGB6, ITGBL1, ITM2B, ITM2C, ITPR1, ITPRIP, IVD, IVNS1ABP, JAK3, JAKMIP1, JAKMIP2, JAM3, JHY, JSRP1, KANK4, KATNAL1, KBTBD11, KCNA1, KCNB2, KCNC1, KCND2, KCNH2, KCNH3, KCNH6, KCNH8, KCNIP3, KCNJ6, KCNK10, KCNK12, KCNK3, KCNK5, KCNK9, KCNMB2, KCNN2, KCNN4, KCNS3, KCTD12, KCTD16, KDELR3, KDM5D, KHDRBS3, KIF13A, KIF14, KIF15, KIF18A, KIF18B, KIF19, KIF1A, KIF1C, KIF26A, KIF26B, KIF2A, KIF2C, KIF7, KIRREL2, KIT, KITLG, KLF10, KLF11, KLF12, KLF15, KLF4, KLF5, KLF9, KLHL14, KLHL2, KLK10, KLK11, KLK12, KLK2, KLK3, KLK4, KLK5, KLRF1, KNTC1, KPNA2, KRT15, KRT19, KRT20, KRT222, KRT40, KRT5, KRT80, KRT86, KRTCAP3, KSR2, KYNU, L1CAM, L3MBTL3, L3MBTL4, LACTB, LAD1, LAMA1, LAMA3, LAMA4, LAMP3, LAPTM4B, LATS2, LBH, LCA5, LFNG, LGALS3, LGALS3BP, LGI2, LGR4, LGR5, LGSN, LHFPL6, LHX2, LIFR, LIMCH1, LMCD1, LMF1, LMNB1, LMO3, LMO4, LONRF2, LPAR3, LPAR6, LPCAT1, LPCAT2, LPCAT3, LPGAT1, LPIN1, LPL, LRAT, LRATD1, LRATD2, LRP12, LRP2, LRP4, LRRC10B, LRRC34, LRRC8C, LRRC8E, LRRCC1, LRRK1, LRRK2, LRRN2, LRRN3, LRTM2, LSAMP, LTBP1, LTBR, LUM, LY6K, LY96, LYPD1, LYPD3, LYPD5, LZTS1, MAB21L4, MACC1, MAD2L1, MAF, MAGEA1, MAGEA12, MAGEA2B, MAGEA3, MAGEA4, MAGEA6, MAGI2, MAL, MALT1, MANEAL, MAOA, MAOB, MAP1B, MAP2, MAP2K6, MAP6, MAPK4, MAPK8IP1, MAPRE2, MARCKS, MARK1, MAST1, MATN2, MAVS, MBD3, MBIP, MBNL2, MBNL3, MBOAT2, MCAM, MCC, MCCC2, MCF2L, MCM4, MCM6, MCOLN2, MCOLN3, MCRIP2, MCTP1, MCUB, MDFI, MDFIC, MDK, ME1, MEIS1, MELK, MELTF, MERTK, MESP1, MET, METRN, MEX3B, MFAP2, MFSD2A, MGAT5B, MGP, MGST2, MICAL1, MIER1, MIPEP, MITF, MKRN3, MLEC, MLF1, MLKL, MLPH, MLXIPL, MMAA, MME, MMEL1, MMP10, MMP14, MMP16, MMP7, MNS1, MPP1, MPP7, MPPED2, MPV17L, MPZL2, MRAP2, MRPL41, MRPS21, MSH2, MSMB, MSN, MSX2, MT1G, MTMR11, MTSS1, MTURN, MTUS2, MUC1, MUC15, MUC16, MX1, MX2, MYBL1, MYBPC1, MYC, MYL6B, MYO1G, MYO5C, MYO6, MYOF, MYRIP, MYT1, N4BP2L1, N4BP2L2, NAAA, NAB1, NALF1, NANOS1, NANS, NAP1L2, NASP, NAV1, NAV2, NBEA, NCALD, NCAM1, NCAM2, NCAPG, NCOA7, NDC80, NDN, NDST4, NEB, NEDD4L, NEDD9, NEK2, NELL1, NELL2, NEO1, NETO1, NETO2, NEURL1, NEURL1B, NEUROD4, NEUROG2, NEXMIF, NEXN, NFASC, NFATC2, NFE2L2, NFIA, NFIB, NFIX, NHS, NICOL1, NINL, NIPAL2, NKAIN2, NKD1, NKX2-1, NKX3-1, NLGN1, NLRP1, NLRP2, NME3, NME4, NME5, NMI, NMNAT2, NMU, NNT, NOD1, NOD2, NOL4, NOS1AP, NOSTRIN, NOTCH2, NOVA1, NPAS2, NPC1L1, NPDC1, NPHS1, NPM2, NPPA, NPPC, NPR1, NPTX1, NPTXR, NPY, NQO1, NQO2, NR0B2, NR2F1, NR3C1, NRAS, NRCAM, NRIP1, NRK, NRM, NRP2, NRSN1, NRXN1, NRXN3, NSD2, NTF3, NTN1, NUAK1, NUAK2, NUDT11, NUDT2, NUDT3, NUDT4, NUDT7, NUDT8, NUF2, NUPR1, NYNRIN, OAF, OAS1, OAS2, OAS3, OASL, OAZ3, ODAD2, ODAD3, ODAM, ODC1, OGDHL, OGT, OLFM1, OLFML3, ONECUT2, OOEP, OPHN1, OPLAH, OPRK1, OPTN, OR2A7, ORAI3, ORM1, OSBPL3, OSBPL5, OSBPL6, OSMR, OTULINL, OVOL2, P2RX5, P3H2, P3H4, P4HA1, P4HTM, PACRG, PACSIN3, PAFAH1B3, PAG1, PAK5, PALLD, PALM2AKAP2, PALMD, PAM, PAPSS2, PAQR5, PARP1, PARP14, PARVB, PAX3, PAX9, PBLD, PBX1, PBX3, PCBP3, PCDH18, PCDH20, PCDH7, PCDH8, PCDH9, PCDHB2, PCDHB5, PCGF5, PCLO, PCM1, PCNA, PCP4, PCSK1N, PCSK6, PCYT1B, PCYT2, PDCD4, PDE4A, PDE4B, PDE4DIP, PDE5A, PDE9A, PDGFA, PDGFC, PDK4, PDLIM1, PDLIM4, PDLIM5, PDZD2, PDZK1IP1, PDZRN4, PEBP4, PEG10, PELI2, PER3, PERM1, PEX11A, PEX5L, PFN2, PGAP1, PGBD4, PGBD5, PGC, PGCKA1, PGF, PGLYRP4, PGM2L1, PHACTR3, PHF11, PHF21B, PHKB, PHLDA1, PHLDB2, PHLDB3, PHTF1, PHYHD1, PHYHIPL, PI15, PID1, PIGV, PIK3R1, PIP, PIP5K1B, PIR, PITPNC1, PITPNM2, PITX2, PKIA, PKIB, PKP1, PLA1A, PLA2G12B, PLA2G2A, PLA2G4A, PLA2G4F, PLA2G7, PLAAT3, PLAT, PLCE1, PLCG2, PLCL2, PLD5, PLD6, PLEKHA1, PLEKHA2, PLEKHA6, PLEKHG1, PLEKHG4, PLEKHG4B, PLEKHG5, PLEKHH1, PLEKHH2, PLEKHN1, PLIN3, PLLP, PLP2, PLPP1, PLPP2, PLPP4, PLPP5, PLS1, PLS3, PLSCR1, PLTP, PLXNA2, PLXND1, PMAIP1, PMEPA1, PNMA1, PNMA2, PNMA3, PNMA5, PNPLA7, POF1B, POLD4, POLR3GL, POLR3H, POP1, POPDC1, POPDC3, POTEE, POTEG, POTEM, POU2AF1, POU3F2, POU4F1, POU5F1, PPARG, PPEF1, PPFIBP1, PPM1D, PPM1E, PPM1K, PPM1L, PPP1R14C, PPP1R16A, PPP1R1B, PPP1R1C, PPP3CA, PPP4R4, PRAF2, PRAME, PRC1, PRDM16, PRDM5, PRELID3A, PRICKLE2, PRIM1, PRKAB1, PRKAG2, PRKD3, PRLR, PRMT8, PRNP, PROM1, PROX1, PRPH, PRPH2, PRR16, PRR4, PRR7, PRRG1, PRRG4, PRSS1, PRSS16, PRTFDC1, PSCA, PSIP1, PSMB8, PSMC3IP, PSTPIP2, PTCHD1, PTEN, PTGER4, PTGFR, PTGS2, PTH2R, PTHLH, PTK6, PTN, PTPN13, PTPN14, PTPN20, PTPRB, PTPRE, PTPRH, PTPRN2, PTPRO, PTPRR, PTPRS, PTPRT, PTTG1, PWWP3B, PXDN, PXMP4, PYCARD, QSER1, RAB24, RAB27B, RAB2B, RAB34, RAB3D, RAB3IP, RABEP1, RABGAP1L, RAC2, RAD21, RAD51AP1, RADIL, RADX, RAET1E, RALGPS1, RALYL, RAMP1, RANBP3L, RAP1GAP, RAPGEF5, RAPH1, RASAL1, RASD1, RASEF, RASGEF1A, RASGEF1B, RASGRP3, RASL10B, RASL11B, RASSF2, RASSF5, RASSF6, RB1, RBBP8, RBM38, RBM8A, RBMS1, RBP1, RBP2, RBPMS2, RCAN1, RDH10, RDH11, RDX, RECK, RECQL, REEP1, REEP2, REEP6, REST, RET, REV3L, REXO2, RFC4, RFLNA, RFPL1, RFPL2, RFTN1, RFX2, RFX6, RGN, RGPD1, RGS1, RGS10, RGS11, RGS13, RGS16, RGS17, RGS2, RHBDL3, RHEBL1, RHOBTB3, RHOD, RHOJ, RHOU, RHOV, RIBC2, RILPL1, RILPL2, RIMBP2, RIMKLA, RIMKLB, RIMS2, RIPPLY2, RNASEH2A, RNASET2, RND3, RNF125, RNF135, RNF144B, RNF182, RNF183, RNF43, RNFT2, RNLS, ROBO1, ROR2, RORA, RORB, RPL13, RPL22L1, RPL29, RPL39L, RPRM, RPS14, RPS4Y1, RPS4Y2, RSAD2, RSL1D1, RTBDN, RTKN2, RTL5, RTN1, RTN2, RTP4, RUFY3, RUMY4, RUNDC3A, RUNX1, RUNX1T1, RWDD2A, S100A14, S100A2, S100A4, S100A6, S100A9, S100P, SAAL1, SAGE1, SALL2, SAMD12, SAMD4A, SAMD5, SAMD9, SAMD9L, SANBR, SAT2, SATB1, SCAMP5, SCAND3, SCD5, SCG2, SCG3, SCG5, SCGB1D2, SCGB2A1, SCGN, SCIN, SCN2A, SCN3A, SCN8A, SCN9A, SCNN1A, SCPEP1, SCRN1, SCUBE2, SDC4, SDK1, SDR16C5, SEC11C, SEL1L3, SELENOP, SELENOW, SEMA3A, SEMA3C, SEMA3D, SEMA3E, SEMA4A, SEMA4G, SEMA5B, SEMA6D, SERGEF, SERHL2, SERINC5, SERP2, SERPINA1, SERPINB1, SERPINB6, SERPINF1, SERPING1, SERPINI1, SERTAD4, SESTD1, SETBP1, SEZ6, SEZ6L, SEZ6L2, SFN, SFRP1, SFT2D1, SFXN2, SGCB, SGCE, SGIP1, SGK2, SGMS1, SGO1, SGPP2, SGSH, SH2D4A, SH3BGRL, SH3BP5, SH3D19, SH3GL2, SH3KBP1, SH3PXD2A, SH3RF1, SH3RF3, SHC2, SHFL, SHISAL1, SHLD2, SIAE, SIDT1, SIM2, SIPA1L2, SIX1, SIX2, SKA1, SKAP1, SLC10A7, SLC12A1, SLC12A2, SLC12A4, SLC12A8, SLC16A14, SLC16A2, SLC16A5, SLC16A7, SLC17A4, SLC17A6, SLC19A2, SLC1A1, SLC1A3, SLC1A4, SLC22A23, SLC22A3, SLC22A5, SLC23A1, SLC24A3, SLC25A27, SLC25A37, SLC25A43, SLC26A3, SLC26A4, SLC26A7, SLC26A9, SLC27A1, SLC27A5, SLC2A10, SLC2A12, SLC30A4, SLC34A2, SLC35D3, SLC35F1, SLC35F2, SLC36A4, SLC38A1, SLC39A8, SLC40A1, SLC43A1, SLC43A2, SLC43A3, SLC45A4, SLC4A11, SLC4A4, SLC4A8, SLC60A1, SLC6A11, SLC6A20, SLC6A8, SLC7A8, SLC9A2, SLC9A6, SLC9A9, SLCO1B3, SLCO2A1, SLCO3A1, SLCO5A1, SLF1, SLFN11, SLFN13, SLFN5, SLIT2, SLIT3, SLITRK3, SLITRK5, SLITRK6, SLPI, SMAD9, SMAGP, SMC1B, SMC2, SMC4, SMC6, SMO, SMOC1, SMOX, SMPD3, SMPDL3A, SMTNL2, SMYD3, SNAP25, SNCA, SNCAIP, SNRPN, SNTG2, SNX30, SNX31, SNX5, SNX7, SOBP, SOCS2, SOCS3, SORBS1, SORD, SORL1, SOSTDC1, SOX11, SOX2, SOX4, SOX5, SOX6, SP100, SP110, SP140L, SP5, SPAG11B, SPARC, SPARCL1, SPATS2L, SPC25, SPDEF, SPESP1, SPINK1, SPINK5, SPIRE2, SPMIP6, SPON2, SPRR1A, SPTB, SPTLC3, SPX, SQOR, SRARP, SRGAP1, SRGAP2, SRGN, SRP9, SRPX2, SRRM3, SRRM4, SSTR1, SSX1, SSX2IP, ST18, ST3GAL6, ST6GAL2, ST6GALNAC1, ST6GALNAC2, ST6GALNAC4, STAP1, STAP2, STARD3NL, STARD9, STAT1, STAT6, STEAP1, STEAP2, STEAP3, STEAP4, STIL, STING1, STK32A, STK33, STK39, STMN1, STMN3, STOX1, STOX2, STRA6, STX1A, STX2, STXBP1, STXBP5L, STYK1, SULF1, SULT1C2, SULT1C4, SULT4A1, SUSD4, SV2A, SV2B, SV2C, SVBP, SVOP, SYDE2, SYK, SYN1, SYN2, SYNE1, SYNGR2, SYNGR4, SYNPO2, SYP, SYPL1, SYT1, SYT11, SYT13, SYT4, SYTL3, TAC1, TACC1, TACSTD2, TAF4B, TAFA5, TAGLN2, TAGLN3, TAPT1, TBC1D1, TBC1D9B, TBX1, TBX2, TBX3, TBX5, TBXAS1, TC2N, TCAF1, TCEA3, TCERG1L, TCF15, TCF4, TCTN1, TDO2, TEAD1, TEAD2, TEKT2, TENT5A, TES, TESMIN, TET1, TFAP2B, TFCP2L1, TFF3, TFPI2, TGFBI, TGFBR2, TGIF2, TGM2, THBD, THBS1, THBS2, THRB, THSD4, TIAM1, TIMELESS, TIMP3, TINAGL1, TLCD1, TLCD3B, TLE2, TLE4, TLE5, TLE6, TLR1, TLR4, TM4SF1, TM7SF2, TMBIM1, TMC6, TMCC3, TMCO4, TMED6, TMEFF1, TMEFF2, TMEM100, TMEM108, TMEM116, TMEM141, TMEM144, TMEM145, TMEM150C, TMEM154, TMEM158, TMEM163, TMEM168, TMEM169, TMEM176B, TMEM179, TMEM181, TMEM192, TMEM198, TMEM204, TMEM35A, TMEM47, TMEM61, TMEM64, TMEM71, TMEM74, TMEM87A, TMOD1, TMPO, TMPRSS11E, TMPRSS13, TMPRSS2, TMPRSS3, TMPRSS4, TMSB15B, TMSB4X, TMTC1, TNC, TNFRSF10A, TNFRSF10B, TNFRSF11B, TNFRSF18, TNFRSF21, TNFSF10, TNIK, TNS1, TNS4, TOP2A, TOX, TOX3, TP53BP2, TP53INP1, TP63, TPBG, TPD52L1, TPH1, TPM4, TPPP, TPPP3, TPRG1, TPX2, TRAM1L1, TRAP1, TREM1, TRIB1, TRIB2, TRIM34, TRIM36, TRIM38, TRIM5, TRIM67, TRIM9, TRPC1, TRPM4, TRPM6, TRPM7, TRPM8, TRPS1, TRPV4, TRPV6, TSC22D4, TSHZ2, TSLIG3A, TSPAN11, TSPAN12, TSPAN2, TSPAN33, TSPAN5, TSPAN6, TSPAN7, TTC22, TTC38, TTC39B, TTC7B, TTC9, TTK, TTLL12, TTR, TUB, TUBA1A, TUBA1B, TUBA1C, TUBA3D, TUBAL3, TUBB2B, TUBB3, TUBGCP3, TULP4, TUT7, TXNRD2, TYMS, TYRO3, TYRP1, UBASH3B, UBE2C, UBE2L6, UBE2QL1, UBE2S, UBE2T, UBXN10, UCHL1, UCP2, UCP3, UGDH, UGT2A3, UGT2B10, UGT2B11, UGT2B15, UGT2B17, UGT2B28, UGT2B4, UGT2B7, UGT8, UHRF1, UMODL1, UNC13A, UNC13B, UNC5A, UNC5B, UNC80, UPK3A, USP1, USP18, USP54, USP9Y, VASH1, VASN, VAT1L, VAV1, VAV3, VCAN, VDR, VEZF1, VGF, VGLL1, VIL1, VIM, VIPR1, VIT, VOPP1, VSIG10L, VSIG2, VSNL1, VSTM2L, VWA5A, WASF1, WDR17, WDR49, WDR72, WEE1, WFDC2, WIF1, WIPF1, WNK4, WNT11, WNT5B, WSCD1, WWTR1, XAF1, XCL1, XG, XYLT1, YAP1, ZBTB16, ZC3H12A, ZCCHC24, ZDBF2, ZDHHC13, ZDHHC15, ZDHHC2, ZDHHC22, ZFP37, ZFY, ZG16B, ZHX2, ZIC2, ZIC5, ZMAT4, ZMYND10, ZNF10, ZNF135, ZNF215, ZNF217, ZNF229, ZNF250, ZNF257, ZNF300, ZNF34, ZNF382, ZNF385B, ZNF426, ZNF469, ZNF502, ZNF544, ZNF552, ZNF556, ZNF568, ZNF577, ZNF582, ZNF613, ZNF649, ZNF662, ZNF711, ZNF750, ZNF793, ZNF829, ZNRF1, ZNRF3, ZP1, ZP3, ZSCAN18, ZSWIM5, ZWINT, ZYG11A

Column: NIHMS1797327-supplement-2.xlsx-DEGs-Cluster1_UP
Caption: which retained an intact clustering ability when compared with the whole transcriptome (Figure 1A; **Table S1**)
Genes (221): ABCC4, ABHD2, ACACA, ACADL, ACADSB, ACP3, ACSL3, ADRB2, AGTR1, AKAP12, ALB, ALDH1A3, ALDH6A1, AMD1, ANG, ANKH, ANKRD29, ANKRD30B, AQP3, AR, ARHGAP6, ARHGEF26, ARHGEF37, ARRDC4, ASB9, ATP6V0E2, AZGP1, BDH1, BEND4, BMPR1B, BMX, C1orf115, C1orf116, C1orf21, C2orf72, C5, CCDC74B, CCND1, CFAP69, CGREF1, CHPT1, CHRNA2, CITED2, CLGN, CLU, CNGA1, CNTN3, COLEC12, CPNE4, CRACR2B, CREB3L4, CROT, CRYL1, CSGALNACT1, CTNND2, CUX2, CWH43, CYP2U1, CYP39A1, CYP4F8, DCXR, DHRS3, DHRS7, DLX1, DLX2, DNASE2B, DOCK8, EGF, ELL2, ENDOD1, EPHX2, ERGIC1, F5, FAM110B, FASN, FBXL7, FGFRL1, FKBP5, FOLH1, FOXA1, GALNT7, GAMT, GATA2, GC, GCAT, GDF15, GGT1, GHR, GLUD1, GLYATL1, GLYATL2, GNG7, GNMT, GREB1, GRIN3A, GRTP1, GUCY1A1, GULP1, H2AJ, HERC3, HGD, HMGCS2, HOMER2, HOXA10, HOXA11, HOXA13, HOXB13, HPGD, HPN, HSBP1L1, IDH1, IGF1, IGF1R, IL1R1, IQGAP2, IRS1, IRS2, IRX3, ITGB5, KLF15, KLF9, KLK2, KLK3, KLK4, KRTCAP3, LATS2, LPAR3, MAOA, MBOAT2, MCCC2, MESP1, MLPH, MME, MSMB, MYBPC1, MYC, MYO6, NCAM2, NEDD4L, NETO1, NFIX, NKX3-1, NME3, NPDC1, NUDT8, OPLAH, PAG1, PBLD, PDE9A, PDLIM5, PEBP4, PEX11A, PGC, PI15, PLA1A, PLA2G7, PLEKHH1, PLPP1, PMEPA1, POTEE, PPM1K, PPP3CA, PRLR, PRR16, PSCA, PTGFR, RAMP1, RECK, RHOD, RHOU, RPS4Y1, SCUBE2, SELENOP, SH3RF1, SLC17A4, SLC22A23, SLC22A3, SLC25A27, SLC25A37, SLC26A3, SLC2A12, SLC30A4, SLC43A1, SLC4A4, SMO, SMPDL3A, SOCS2, SPDEF, SPINK1, SPON2, STEAP1, STEAP2, STEAP4, TBX3, TCEA3, THRB, TMED6, TMEFF2, TMPRSS2, TP53INP1, TRIM36, TRPM4, TRPM8, TRPV6, TTR, TUT7, UGT2B11, UGT2B15, UGT2B17, USP54, VIPR1, ZBTB16, ZG16B, ZNF135, ZNF229, ZNF385B, ZNF502, ZNF577, ZNF613, ZNF649, ZSCAN18

Column: NIHMS1797327-supplement-2.xlsx-DEGs-Cluster1_DN
Caption: which retained an intact clustering ability when compared with the whole transcriptome (Figure 1A; **Table S1**)
Genes (440): ACSL4, ADAM19, ADAM23, ADAM28, ADAMTS18, ADCY5, ADCYAP1, ADD2, ADGRD1, AGPAT4, ALDH1A1, ANK2, ANO5, ANO6, ANOS1, ANP32E, ANXA1, ANXA2, APOBEC3C, APOBEC3F, APOBEC3G, APOL1, APOL6, ARHGAP23, ARHGAP25, ARHGEF2, ARL15, ARL4C, ARMCX1, ARMCX2, ARSJ, ASCL1, ASCL2, ASXL3, ATP1B1, ATP2A3, ATP2B4, B3GNT5, BAALC, BCAT1, BCL2, BDKRB1, BEND7, BEX1, BMAL2, BMP7, BTBD3, C12orf56, C12orf75, C14orf132, CA10, CA8, CACNA2D1, CACNA2D3, CALCA, CAMK1D, CCDC82, CCDC88A, CCL2, CCN6, CCND2, CCNJL, CD200, CDH2, CDKN2A, CDKN2B, CEACAM5, CEACAM6, CEMIP, CENPK, CERK, CHGB, CHI3L1, CHL1, CHST11, CHST9, CIBAR1, CLEC7A, CLSTN2, CNN3, CORO1C, COTL1, CPLX2, CPM, CPNE8, CPT1C, CPVL, CRACD, CRMP1, CRTAC1, CSAG1, CSAG2, CSMD3, CSRNP3, CTHRC1, CTSC, CTSS, CTTNBP2, CXCL17, CXCR4, CXXC4, DAPP1, DBNDD2, DKK3, DLL3, DMD, DOCK11, DOCK3, DPYSL3, DPYSL5, DTNA, E2F8, EFHD2, EFR3B, ELMO1, ENTPD3, EPB41L3, EPHA7, ETS1, ETV5, EYA1, FAM167A, FBLN2, FERMT1, FGF9, FHL1, FHL2, FMN2, FOXA2, FRAS1, FSTL5, FYN, FZD10, GABRA3, GALNT12, GALNT14, GALNT6, GAS6, GBP1, GBP3, GBP4, GGH, GJC1, GLDN, GLRB, GLT8D2, GNAO1, GNG2, GNG4, GPC3, GPC4, GPX2, GPX3, GRIK3, GRM8, GSDMD, GSTP1, GTSF1, HACD4, HDAC9, HEPACAM2, HEY1, HFE, HHEX, HLA-A, HLA-DRA, HLA-E, HMGN5, HOXB2, HOXB5, HOXB6, HOXB7, HOXB8, HOXB9, HOXD10, HOXD13, HOXD8, HPSE, HSPB8, HTATIP2, ICAM2, ID1, ID4, IFI16, IFI27, IFI27L2, IFI44, IFI6, IFIT1, IFIT2, IFIT3, IFITM1, IGF2BP1, IGF2BP3, IGFBP5, IGFBP7, INA, INPP5D, INSM1, JAKMIP2, JAM3, JHY, KCNB2, KCND2, KCNH8, KCNK3, KCTD12, KIF18A, KIF19, KIF1A, KIT, KLF12, KLHL14, KLK10, KLK11, KLK12, KRT5, KRT80, L3MBTL4, LAMP3, LAPTM4B, LGALS3BP, LGI2, LHFPL6, LHX2, LMCD1, LMO3, LRP4, LY96, LYPD1, LZTS1, MACC1, MAGEA1, MAGEA12, MAGEA3, MAGEA6, MAL, MAPRE2, MARK1, MATN2, MBNL2, MCAM, MCOLN3, MCTP1, MET, MMP16, MRAP2, MTSS1, MUC15, MX2, MYOF, NAV2, NCALD, NCAM1, NEB, NELL1, NETO2, NEXMIF, NFASC, NFATC2, NHS, NKAIN2, NKX2-1, NLRP1, NMI, NNT, NOL4, NPTX1, NR2F1, NR3C1, NRCAM, NTF3, NTN1, NUAK1, OAS1, OAS2, OAS3, OLFML3, OSBPL3, PAM, PCDH9, PDGFC, PDLIM1, PEG10, PELI2, PGAP1, PGBD5, PGM2L1, PHLDA1, PLCG2, PLCL2, PLEKHG1, PLEKHG4B, PLEKHH2, PLP2, PLPP2, PLSCR1, PLXND1, PMAIP1, PNMA3, PNMA5, POF1B, PPP1R14C, PPP4R4, PROX1, PRPH2, PRTFDC1, PSMB8, QSER1, RAB34, RABGAP1L, RBBP8, RBMS1, RECQL, RET, RFTN1, RGS1, RGS17, RIBC2, RIMBP2, RIMKLB, RIMS2, RND3, RNF182, RNF183, ROBO1, RTP4, S100A14, S100A2, S100A4, S100A6, S100A9, SAMD12, SAMD9, SAMD9L, SATB1, SCD5, SCG2, SCG3, SCG5, SCIN, SCN2A, SCN3A, SDR16C5, SEL1L3, SEMA3A, SEMA3D, SERPINB1, SERTAD4, SFN, SFRP1, SH3BGRL, SH3BP5, SH3GL2, SKAP1, SLC24A3, SLC36A4, SLC43A3, SLC6A20, SLCO1B3, SLCO3A1, SLFN11, SLFN13, SLIT2, SLITRK3, SLITRK6, SLPI, SMC1B, SMPD3, SNAP25, SNCAIP, SORL1, SOX2, SP140L, SPRR1A, SPX, SSX1, ST18, ST6GAL2, ST6GALNAC2, STAP1, STK32A, STK33, STOX2, SULT1C2, SV2A, SV2B, SYN2, SYT1, SYT11, SYT13, TAFA5, TAGLN2, TAGLN3, TCF4, TEAD1, TFCP2L1, TGFBI, THBD, TIAM1, TLR4, TMEM154, TMEM158, TMEM163, TMEM47, TMPRSS13, TMPRSS3, TMPRSS4, TMSB15B, TMTC1, TNC, TNIK, TOP2A, TOX, TRIM38, TRIM9, TSPAN12, TSPAN2, TTC39B, TUBA1A, TUBB2B, UBASH3B, UBE2L6, UBXN10, UCHL1, UCP2, UGT2A3, UGT8, UHRF1, WDR72, WFDC2, WSCD1, XAF1, XCL1, XYLT1, ZMAT4, ZNF215, ZNF662, ZNF711, ZNF750
